Gene lists read by software from the paper's tables and supplementary files (Rummagene). Names were converted to human gene symbols, whatever the organism studied; row order is not kept.

Genes (8): ERBB2, NOTCH1, KIT, PIK3R1, NRAS, BRAF, FGFR1, TP53
Column: bjc2017125a.nxml--Gene
Caption: KIT and TP53 occurred in five (8%), three (5%) and two (3%) patients, respectively (**Table 2**)  Mutations identified in sinonasal mucosal melanomaTP53KITNOTCH1PIK3R1ERBB2NRASFGFR1BRAF

Paper: PMC5518854
